Source: Rummagene, which extracts columns of genes from supplementary tables. Genes are given as human symbols even where the study used another organism, and not in the table's order.

Genes (6): CYP1B1, ABCC3, CUX2, TNFSF15, GABRB2, KRT19
Column: fonc-15-1617202.nxml-Table_2-Characteristics

Paper: PMC12399584
